Source: Rummagene, which extracts columns of genes from supplementary tables. Genes are given as human symbols even where the study used another organism, and not in the table's order.

Genes (779): TRHDE, DEF8, PDGFRB, MYO1A, PPP1R12A, RIOK3, STAB1, CHRNA3, ZDHHC1, ESRP2, TRAK2, LRP1B, TRPM4, FAM111A, WEE1, ZNF141, OLFML3, USP26, STUM, RUNX2, TBC1D2B, HGSNAT, SMCHD1, KIAA0408, TMEM266, ARID5B, KCNH3, HERC2, ADAMTS2, LRP2, RNF149, CLSTN2, HLX, NUP153, PCDHB12, ABCC11, ZNF518A, TNRC18, DCHS2, TRAPPC12, IMMT, FGB, ABCA12, NRG1, UGT1A8, PPP1R9B, ANKRD24, ZNF43, MUC4, SPIDR, ZNF292, POTEE, OR8U1, PAX1, DRC1, C5AR1, GARIN3, GSAP, LEMD2, ZNF497, EFHC1, TMED3, SPATA31A3, TRIO, RNF145, CD207, CTAGE1, ZNF669, LONRF2, ANPEP, CCDC93, C2orf76, TMX3, SVEP1, TAF4, CNTNAP2, DACH1, OR3A3, WHRN, CEP126, RBM10, KMT5A, TRIM37, ARMCX4, OR2T3, STAT4, URGCP, TMEM150A, ZBTB32, NACA, NKD2, NUSAP1, MAP2K5, PRKAG2, PRB3, PARD3, RYR3, TDRD6, ABCA1, URB2, CTSZ, DENND5B, LRRC75B, OR4N2, TAOK3, MYH15, POTEF, RGCC, IRF3, ARL13B, ARHGEF4, FBXO17, KRTAP1-3, NAGA, ABCB9, CNGA1, RHOF, KLK2, LPIN3, LRFN4, ZNF324B, PNPT1, MB, NELL1, SETX, UNG, ASPM, RBM5, CFTR, PSMD9, PCDHA12, KARS1, HS3ST6, TJP1, ABCB8, HOXD11, CCNC, KRTAP5-7, WFS1, SULF1, CD200, BDP1, TRDN, ITGA6, CYP4F8, ZNF606, PABPC3, ZNF229, NDUFA9, MYCBP2, AGBL1, OR2AT4, SLAIN1, DNA2, TP53BP1, PGRMC1, GOLGA8K, KRT18, CEMP1, SBK3, MCF2L, GOLGA6B, BCR, WDFY4, MAGEE1, MAMDC2, ZNF778, RBM23, LMAN2L, SMARCC1, MKI67, GARIN5B, IFT70A, FBXO41, MED12, DNAH10, HECW1, ZEB1, MED15, CERS5, ARID2, TPTE2, ATRN, HERC4, TNS2, TMIE, ZNF99, ITGB7, GIMAP8, C3orf52, ALK, SLC9B1, P3H2, FOXD1, ARHGAP23, ASTN2, VPS13D, SPAG17, EID2, AGAP3, MBD2, MAN2A1, RADIL, TMEM158, MTHFD2, TNN, KCNQ3, KIAA0753, HMGN5, SCN10A, ZNF679, TSPEAR, PCARE, CEP89, FBN2, GFY, HTR3E, NCKAP5L, MMRN2, SLC25A5, KCTD7, CLHC1, NBPF9, DOK1, MYO18B, SPINK4, NUP133, HIVEP2, RBM19, NIT2, TWIST1, OR4K2, MYO1H, MUSK, RMDN2, OR2T29, BOD1L1, GATA4, C12orf71, CCDC73, ITIH5, OVGP1, OR4P4, CATSPER2, UQCRB, TTYH2, RAD17, DGKK, NDUFB11, PDE4DIP, PIKFYVE, KLHL5, SULT6B1, PPM1F, ATM, AHNAK2, MUC12, TNFRSF1B, COL15A1, CEP120, NHSL1, OVCH2, PLIN4, LNP1, CELSR1, ANAPC4, LSAMP, SLC12A5, KLHL3, NR4A1, CHRD, TAS2R43, KRI1, STYK1, TSC2, ANKRD36B, HSP90AA1, MIIP, SACK1B, PARS2, TMPRSS11D, SOX4, STMND1, OR4F15, UBE2U, ZC3H13, GOLGA6L10, CELA1, HIPK4, FAM3D, PDE1B, ALDH3B2, NBPF20, RPL19, DOCK7, RBMX, SUGP2, COL19A1, ANKS1A, FGF12, ANKFN1, NIBAN3, RAP1GAP2, CEP290, APBA3, MAFA, GOT2, MRPS28, MADCAM1, PNLDC1, PARP14, TGM5, ZNF646, FLG2, UCHL1, MAPK15, LMBRD2, RBM20, SVIL, GOLGA8M, LGALS9C, BCLAF1, ZCCHC7, MYH7, ZBTB33, TBX1, CFAP20DC, COL4A2, RAD50, PKHD1, ZSCAN25, PLEKHG6, ARFGEF2, VEZF1, OAS3, LINS1, GABRR2, CFAP251, EVI5, IL17REL, NTN5, SAT1, EPS8L1, MDN1, POLE, ULK1, SDK1, ZNF519, UNC13A, FAAH2, MCC, RPL14, FRMPD2, ELAPOR2, SLC71A2, C8orf33, AEBP1, NFATC1, SLC13A2, ACSM5, NHLH1, JARID2, MAGEF1, WASHC1, KAT6B, AFDN, ARHGEF16, TLN1, KALRN, SCAMP1, HLTF, MACF1, SLC7A6, MINDY4, TUFM, IGSF22, MUC20, ZNF280D, SORL1, FGD5, DYNAP, ADNP2, EHHADH, RTN2, NACAD, RASSF5, CD36, RLF, AIRE, WDSUB1, VASN, HLCS, KRTAP5-4, AKR1C2, CEND1, ZNF721, MFSD6L, ZNF257, TLL1, ZNF862, ERGIC3, TRAPPC9, ANKRD36, MYH14, TBC1D8, INTS6L, FAM186B, KIR2DL3, RIMBP2, VPS35, AMBP, SECISBP2L, SCUBE2, PRSS57, DLGAP4, IFNAR1, NUTM2G, SMG7, ZMAT4, ITGA3, GABRA4, GXYLT1, EPHA6, OR6C76, TNFRSF21, CABIN1, CNTN6, ADGRE2, FBLIM1, SERPINC1, DRP2, SLCO1A2, MRE11, PDXDC1, NUP85, MRC2, FGF20, DLG2, FSCN3, FLNC, EML5, ZC3H14, URI1, PER2, AACS, RP1L1, MAP3K14, PIAS1, GSTCD, KIAA0040, PCSK5, RESF1, MNS1, PEAR1, C19orf18, CNTNAP3B, S100A10, ACACA, EXOC6, ZNF609, ANKRD36C, GBP1, DRC5, PHAX, ROR2, SPACA3, CTBS, IP6K3, HRCT1, SLC24A1, PPIP5K2, PLEC, CDT1, ALPI, RIGI, KATNAL1, OR2T8, NBPF14, EML2, SIRPB1, IL7R, SEZ6, RALY, DSC1, BMP1, CEP192, SCML4, CNDP2, ANP32B, CYLC1, LYRM4, SMIM17, ANKLE1, LOC102724197, GCC2, EOLA2, TFCP2L1, CDK11A, CDH15, SKIDA1, ITPR1, ZNF440, ZNF214, ESX1, CHSY3, CCDC142, UBXN6, NPHP4, MAP3K10, PRDX5, DLAT, RNF135, MYOM1, SEMA6B, ZP3, ZFAND4, SGSH, HIC1, C4orf50, SLC25A45, EIF3K, ANK3, ZNF707, MOB1A, ACKR3, WTIP, PSMB5, DCLRE1A, AASS, TLX2, PPP2R2B, CLUH, CDHR3, ERG28, PLOD2, KNTC1, RAE1, TRADD, DSPP, COL18A1, JMJD4, PCLO, LAX1, MUC16, PARP10, FAM13A, SIGLEC10, SPATA31H1, MYO1C, FOXE1, ZNF486, SMAD5, UGGT2, OSBPL6, TTC28, MRTO4, FTSJ3, DCAF8L1, FNDC1, PLSCR2, SKA3, MYH2, POLR1G, APOBEC3F, JAG1, RBAK, CNN2, DSG2, NBPF10, TBP, FBXW7, DAPK2, CSMD1, HECTD4, ATXN1L, AP4E1, SMKR1, WDR86, NEK9, IL12RB1, CELSR2, KSR1, ANKLE2, AARS2, AKR1B15, MCM10, TBC1D12, OR2A14, PKD1, ELL, CREBBP, SDC3, PRSS12, LMNB2, REEP4, NOX4, COL7A1, PRIM1, CCNQ, CHIA, SHPRH, PRKD3, PSMG4, COL4A4, CCDC30, NKTR, MOSMO, SCIMP, FAM120B, FLG, TAS2R46, SLC16A3, TOP1MT, FNBP1L, SYNGR2, GAL3ST2, DGAT2L6, HHIPL2, TNFSF18, CTU1, ZDHHC12, PCNT, TAS2R30, ALMS1, PRSS3, BACE2, MUC3A, PSME3IP1, CAPN14, GGT5, GRTP1, AGMO, CAPN12, MIA2, MAP3K4, NWD1, ANGPT2, SPATA31D4, FERMT3, MBIP, AK2, PDGFRL, CRBN, TTN, ZNF180, SPAG1, CCDC40, RBMXL2, TXNL4A, FBXO48, GUCA1A, CCSER1, SLC15A3, CDK17, SLAMF7, KRT20, KLHL23, PGM3, SPATA31A7, TTLL10, NR1H4, TDRD12, TRPM1, MUC5B, TAB3, MTNR1B, TKTL2, FMNL3, C1orf198, LIPN, ACTG2, ZNF451, EPPK1, GIPC3, GCNT2, DOCK6, MYOCD, HRNR, ANKEF1, ZSCAN5B, LILRB1, FOXI3, SLC12A8, ABCB5, KLC3, SRRM2, MGAM, OR10AD1, TET2, HECW2, SEC63, LIMD1, GOLGA6L4, BRCA1, KCTD20, FASN, KLHL38, KLHL40, TAF1B, EXOSC10, TMEM179, MMP17, KLK15, NCF2, POU6F2, ZCCHC8, CASS4, PCNX4, CA12, ACOT4, RXFP1, CYP2W1, CHAT, OR2T35, PIK3C2G, GLB1L3, AGAP4, FAM111B, RBL1, BTAF1, FANCD2, HMBS, TICRR, MTCH2, CERT1, SH3GL1, PEG3, MISP, SSX1, ANK1, ERP27, ADAMTSL3, MPRIP, TAPBPL, TM4SF5, TEFM, NPIPB6, COL5A1, OSBP2, NMT2, MMP16, CLCA2, ANKRD17, APOB, MTUS1, ZBTB14, GOLGA8R, UCP1, KCNH1, CDCA2, SIN3B, CRYBG3, OPALIN, P4HA3, FAM161A, XRCC5, RTRAF, APPL2, HDGFL3, TERB1, PRAMEF1, MAP1S, PHC1, GOLGA6L2, FMNL1, LRRC37A3, GNAT2, SP100, KCNJ12, DNAJC22, ACOXL, RIF1, FOLR3, UTRN, DLL3, GPR156, HEATR6, MUC6, AAAS
Column: 12881_2020_1087_MOESM1_ESM.xlsx-HL1-HGNC_SYMBOL
Caption: was applied in the selected patients. The average depth of the target region was **1**  Additional file 1

Genes (761): SLC27A3, GPR146, USP17L17, SLCO4A1, NEU4, TBC1D2B, CDCA7L, POU3F3, MUC12, PGBDF, VCX3B, INO80, HYOU1, ECPAS, PDHA1, KCNK2, IMMT, CATSPERB, ST6GALNAC4, SPATA31A7, GPC3, SYNDIG1L, WNK1, RTL9, GATD3, MGA, KRT23, NBPF1, OR4C6, MOCOS, NRAP, ESYT2, NSD1, MAGEC1, NOL10, HNF1A, ABCA1, PLA2R1, NHSL3, CHTF18, TRIP11, HTR3C, ANKRD36B, STAT4, HDHD5, CDK17, SHROOM3, ARHGEF1, EXOC3L2, REPS2, FAM120B, PALS1, POTEM, PTPRR, PRAMEF13, WDR33, FAT4, DSPP, SLAIN1, DUS3L, CFAP410, MED15, AK9, FAM193A, USP42, AKAP11, SEC63, RDH5, PREX2, ZNF69, ACTN2, TSPEAR, ETFA, FBXO36, ALS2, SRSF11, INPP5J, CDH26, UBR5, PCNX2, RIMBP3, ZNF687, MYC, BMP10, ADAM33, MB, PCSK5, KRTAP1-3, ZNF132, MPP4, LRRC37A3, DCP1B, CYP2A13, S100A2, TTC28, PGAM1, FBXO47, HRNR, NDC1, SKA3, PRSS3, HDGFL3, CXADR, DECR2, FOXD4, MARCHF6, LAD1, CENPF, SPAG16, LRCOL1, MUC4, CYP4A11, NOP9, FGF11, LARP1, DPF3, PRH2, RNF145, PLA2G4E, PRAMEF1, ATP4B, TOPBP1, COL6A1, UPK3B, ITPK1, CELSR3, POU3F2, NPIPB11, ASPM, AGAP5, ZBED8, FAIM2, CYP2A6, DCDC2B, CACNA1A, ADGRL3, PRAMEF10, C1orf105, ANKRD36, TUBB8, ABCB11, PYGO1, IZUMO2, CYP4F3, PLPP5, CNKSR2, C4BPB, CDC42BPA, PITPNM2, NCOA6, ADGRV1, PRDM16, GATA2, RP1L1, ADAMTSL4, CACNA2D4, NUP88, RGS11, SLC10A2, LRP1B, TMEM209, CYP39A1, NPIPB6, UBR1, MTBP, ZNF518A, CEP290, CNGA4, P3H1, ANKMY1, TMPRSS3, DISC1, KRT1, LILRB3, EPC2, CPAP, TRIM66, STEAP2, ADAMTS7, DNAH17, RANGRF, ETV7, ABCC2, OSGIN1, LIMD1, OVGP1, PIGH, SLC25A5, HMX1, OR5D14, SYNGR2, COCH, ATXN3, GAS6, COL5A1, SLC37A1, LNPEP, TTC3, PPARA, EDIL3, GAA, WFS1, KCTD8, HOXB2, COL5A2, KLHL5, PRSS38, ITPR2, DTNBP1, FCRL3, GSAP, CCN4, GOLGA8R, VPS25, CCDC150, PCDHGC5, FER1L5, MAGEF1, NOBOX, DIP2C, PKD1L1, IFI44, RALY, MAPK13, PLCB2, SMNDC1, GOLGA2, NKTR, FOXI3, LUC7L3, RBM5, KRT2, SPDYE6, RP9, SRRM2, COX6B1, NCR3LG1, GPR158, MICU3, PPIE, MRI1, GPRC5B, DHCR7, MTNAP1, ZNF469, MYH1, HECTD3, NCKAP5L, PRKDC, BCLAF1, MUC16, LOXHD1, PDF, LY75-CD302, CIROZ, FETUB, OR2T8, RAD9B, HMGA2, TCTN3, ODAD2, NOL11, KLHL21, AHNAK2, CLC, OBSCN, GOLGA8M, MIA2, YEATS2, GPBAR1, DST, OR11H1, DHX40, SLFN5, MSS51, TAS2R30, PER3, LRTM3, BOD1L1, PRUNE2, PYROXD1, ARHGEF17, CAMTA1, NOP56, SLC37A4, SBK3, ABCA4, PMF1, SMC4, PNMA8A, NIT2, ERVMER34-1, PKHD1L1, ENAH, TTLL3, MADCAM1, ZSCAN12, PRRC2B, STX16, MINDY4, CPPED1, TIAM1, MALRD1, KIF15, CFHR4, AK1, CNTNAP2, AUTS2, MUC3A, RNF166, NECAP2, SUSD4, PLXNA2, ZNF705B, PPAN-P2RY11, F13A1, NUCB2, RIMS2, IFT172, AK2, AJAP1, AGAP4, PRKAA2, UNC5A, SCAMP4, DDX11, ANXA11, EPM2A, ENTPD8, FAM120AOS, DNAAF19, COL24A1, ECH1, USP30, SPMAP2, LMTK1, ARHGEF10L, UBTFL1, RSU1, CYP4F8, OR2T35, FAM91A1, FAM234A, AKAP5, FOXE1, QPCT, PGAP6, SLC60A2, P2RX7, RIGI, RREB1, DALRD3, KRTAP5-2, ANP32B, CATSPER2, SPTBN2, TNRC6B, OR2K2, VPS13D, PDCL3, PRSS41, MIMS1, OR8I2, NDC80, LYST, GOLGA6L2, NPC1L1, C2orf76, WASHC1, BMS1, MAP3K14, CHD5, SIRT7, NCKAP5, ENPP1, RFX4, INTS1, LYPD6B, HDGFL2, SLC30A8, FNTA, GFRA4, SMAD5, BAZ2B, CORIN, FANCM, RUVBL1, FRAS1, BRWD1, CFAP251, PRAMEF17, DNAH5, POTEG, ZMAT4, LRIT2, KATNIP, CDK11A, H3-3B, LOC102724197, IRF3, CPAMD8, TRIM67, CRYBG2, HLA-DRB1, ZNF487, TENM2, GLDC, ADAMTS3, MAFA, AOC2, ERICH1, SBF2, ACOT1, FECH, DDX51, DGKK, ZSCAN2, OGA, TNS1, RANBP10, TMEM184A, ZNF778, CCDC63, CRIM1, MYH15, XRN1, UACA, TAS2R31, GCC2, DMXL1, EFCAB3, DEFB129, PABPN1L, CASZ1, TIFA, SIRT5, PMS1, PPP2R2B, ARRDC2, SCML4, PPP2CB, RXRA, FOXK2, EVX2, PDLIM2, NPRL3, NUMB, POLE, CLCN7, CHRNA10, SLCO3A1, USH1C, NPIPB5, OR2T29, TRIM49B, BCR, KRTAP5-7, ALMS1, FMN2, DDX52, PNPT1, SECISBP2L, CNN2, BPTF, TLN1, DLGAP4, DDX20, DLAT, HOXA13, TRAK2, BAIAP3, RMC1, ZMYM6, PAK5, MYO5B, KLK12, NPIPA3, PLIN4, GRM1, JCAD, SGCD, USP17L13, PRKAG2, FAT3, NEFM, GLT1D1, GASK1A, PLEKHG1, ATP13A4, NBPF15, NGLY1, ANKRD13C, SRL, TRIOBP, MDK, RESF1, ADCY4, ITIH2, NRG2, LNP1, SERPINB13, SYT16, PREB, GCN1, CRELD1, KCNG4, SERHL2, IFNA16, TUBGCP3, FOXD4L1, CDK5RAP2, TP53BP1, SLFN13, COL1A1, IFIT5, SLAMF8, OR2T33, PUS10, MED25, EIF2B5, CADPS2, FAM135B, TRMT44, TOP2A, ACTN4, NUP210L, GNPTAB, PDE4DIP, ABCG5, WDR91, SEPTIN10, CEACAM8, REV1, TCHH, PABPC1L, RANBP2, OAS2, SCN4B, PLEC, FHIP1A, HOXD11, PABPC1, SETX, FOXD4L5, ZNF454, GALM, HS3ST6, MUC6, PCBP4, TCTN1, ZSCAN16, ENDOV, LIN7A, TMX3, XAB2, TWF1, TRDN, MCC, ZGRF1, ADRB1, NEU3, SOX11, WAC, DCHS1, SARDH, TAS2R43, ATP6V0E2, PABPC3, PSTPIP1, ISM1, GLCCI1, TRAP1, EIF6, RASSF7, PRB1, CTBP2, CNTNAP3B, PLEKHG4B, TMEM63A, SLC9B1, NBPF10, PI4KA, ZCCHC7, KLC3, ZFAND4, PXDN, KANK1, KRT18, SALL3, CHIT1, MYOM1, FUT7, OAS1, HCK, WRN, ARID1B, KIF21B, RAD17, VPS8, URI1, INO80C, NFRKB, CD207, CAVIN1, KLHL3, IGFN1, PTCHD4, C6, R3HDM2, RNF130, KALRN, KCTD20, DCHS2, NEK4, HTT, ZNF420, LRRC43, ARSD, CAPN8, DOCK1, RGS12, RWDD4, PPARGC1B, MUC5B, ALOXE3, MOSMO, ANKRD17, POM121, DNA2, CNTN5, MANSC4, ZNF721, C4orf50, TRIM41, AGBL2, PAK3, SPATA31A3, FKBP11, TUT1, IFT88, SIK1, TMCO5A, RRP36, ANKRD36C, ERAP1, RRP9, ZNF141, TRIM21, TCOF1, SYNE2, FAM209A, SETD4, SMTN, NDUFAF6, NLRP11, ARFGEF3, APOA2, IGFBP7, GRK7, PRSS1, BACE2, POLR2J3, KCNJ1, EML2, POU2F1, MYH2, MGAT5B, TAOK3, GOLGA4, HDAC7, CCDC97, PLIN5, UBL7, ZNF519, NES, ABCA2, ASXL1, TTC27, P2RX2, MTMR1, FBXO38, C1QTNF4, CLDN24, SKOR2, USF3, SHISA8, RGSL1, APOD, COL7A1, NPIPB3, PSAPL1, IRX6, ARID5B, ANKS1A, ANKHD1, NPNT, GUK1, ELMO2, SNPH, RRBP1, FAM13A, TRPM3, CR1, CHEK1, MMP17, KRTAP1-1, HERC4, ARID2, AGAP3, SLC6A2, GYPA, KMT2C, AFG1L, ANKLE2, OTUD4, EMILIN2, DNAH6, MBIP, ZNF880, HNRNPC, TAS2R46, NTPCR, ANKRD60, KNDC1, BMPR1B, CMYA5, SMARCC1, PPP1R9B, ACER3, KRT20, AKR1C8, ZNF516, IGSF10, NOS2, AGXT2, RBM23, MRTFA, TMC6, PPIP5K2, UBA2, PCDHB8, MYCBP2, EPB41L4B, METTL2A, FAM186A, CDH4, CGNL1, MUC17, LIMCH1, TF, CDH23, EOLA2, HTR4, GXYLT1, NAE1, TTN, DAB2IP, ENO3, APBA3, SH3RF2, TYRO3
Column: 12881_2020_1087_MOESM1_ESM.xlsx-HL2-HGNC_SYMBOL
Caption: was applied in the selected patients. The average depth of the target region was **1**  Additional file 1

Genes (780): MTCL2, CEP290, NUTM2A, MED15, KDR, ZNF721, GPR160, GCM2, SMC1A, TRIM49, ATP1A4, SKIDA1, WASHC2A, TCP1, ZZEF1, RPL19, PKN1, ZSWIM8, ARHGEF5, ITPKA, PARP14, GFER, LILRB2, GOLGA6L2, KLHL23, PAK1, SMC4, S100Z, H3-3B, TIPARP, COQ10B, SMCHD1, LRRC46, ZBED4, MRPS18A, PLCH2, TMEM184A, RIPK1, OR7G3, PCDHB8, USP42, NUTM2B, CTBP2, PTK2, WDR81, AGAP3, DNAH3, PRUNE1, CRYAA, VPS16, FUBP1, LDHD, ZFP36L1, AP1G2, FLG, ZMAT4, RHBG, PLA2G4E, FNDC1, BAZ2B, TTN, STUM, MYO15A, PODN, VPS35, TBC1D3B, SAMD3, CYP2S1, PPARGC1B, CD207, ENAH, PCDHA12, FRMPD2, SEC24D, DTNBP1, TTLL10, STOML2, TANK, OMD, KRTAP5-7, ARMCX4, CCDC30, IFI44, BRWD1, ZNF638, VCX, KIAA0040, CFAP144, CYP3A7, CFAP251, IGDCC4, SIPA1L1, RXFP4, SIK1, NID2, TCHH, OR2T12, GRIP2, SAMD1, LRP3, ABCG4, BTN3A1, SNUPN, GPR153, WASHC2C, SALL3, HS3ST6, OAS1, BPTF, RGS12, WDR91, SLF2, TMPRSS11D, DGKK, PLXND1, TAAR6, RAD17, RPA1, NMBR, KAT6B, LDLR, LETM2, MYLK3, KLHL3, CNTNAP3B, MAP3K14, PRUNE2, COL1A1, HMX3, WDR77, NBPF12, HEBP1, DPEP1, CPAMD8, POLR1G, NPIPB5, SLC2A13, VCX3B, SPATA31A3, CCNC, STAT4, SPATA4, FOXO3, MUC6, OR10AG1, CUL2, ZNF853, PATL2, CUBN, BCLAF1, TBC1D2B, MNT, C2orf76, HNF1A, PRDM7, CUL7, TRRAP, KLHL5, QPCT, SELENON, TPCN2, USP17L10, SKA3, CSRNP1, PRB1, NAE1, ANKRD18A, FAM120B, SLC27A3, ASPM, TMEM14B, PAOX, SYCE1, RBAK, CC2D2A, POGLUT2, MAP2K3, SLAIN1, HDGFL3, FNDC4, DNMT1, TMCC1, USP6NL, RUVBL1, UFL1, CHODL, BCAR3, MYO5B, OR8I2, DCP1B, TAS2R5, MON2, RANGRF, TRAPPC8, KLKB1, DDT, STAP2, MAST2, MLLT3, ANKRD36, ATP6AP2, PRSS23, COIL, GOLGA8M, PLEC, CYP27C1, NPIPB4, PABPC3, PRB3, OR11H7, SNTB1, ENO3, MSH4, NELL1, SOX6, ZNF32, UNC80, TMEM175, PTPN23, XPA, TAS2R31, ZSCAN5A, ASB14, SETD3, MAPRE1, KIF21A, CD300LG, ZFAND3, EVC2, ARHGEF18, MICALL2, TMEM131, EVI5, CHD9, KLRD1, STARD5, TPPP2, CARD8, CNN2, VRTN, ORAI1, SLC38A12, LNPK, DHCR7, LBR, NFAT5, KCNU1, LY6K, ZNF469, SPRY4, MUC4, PDXDC1, TUBB8, TCF25, RBM12, TASOR2, DNAH6, RANBP2, PAK3, CDCP2, ZSWIM3, ALDH5A1, PCNX2, TPK1, LNP1, ZSCAN29, CDK11A, TBC1D13, TRIM67, PTPRM, HSPBAP1, GPR179, WDTC1, CD69, ATP4A, SLC36A1, LRP10, NUSAP1, CPAP, ANP32B, ABTB2, PRPS1L1, TRIM16, SPDYC, POTEG, TAS2R20, INO80C, TECTA, CAMK2B, GSE1, NEK4, SBK3, OR7A17, ABCA8, PRSS1, TGM2, ZNF335, DBF4B, OR4A16, JUP, OR2T35, HABP2, MUC12, DNAH5, DSPP, KASH5, YBX2, RSF1, PEX11B, LRRIQ1, PIK3R5, GOLGA6L4, CFAP47, HSPG2, RBM43, SPAG5, RUBCNL, NUTM2F, HCAR1, MIA2, G3BP1, INVS, ARHGEF17, ZNF611, FOXD4L6, PKMYT1, CRYBG2, TFCP2L1, ANKRD36B, INTS11, LATS2, CNTN5, COX10, DLG2, PLEKHA7, CHPF2, SERPINB5, RBM23, ANO9, RIGI, RAD51C, CDK17, NLRP4, TIMCC, L3HYPDH, MB, ADAMTS3, ZNRF2, ADD1, POLE, MCC, ESYT3, TINF2, TRPM2, FAM186A, ZNF747, NPIPB11, MTHFD1, WAS, MYCBPAP, SMKR1, TMEM229A, MPRIP, DNHD1, STK17A, RGS14, PCDHA7, BNIPL, ADGRD1, PCDHGB3, PPP2R2B, OR6C76, ALKBH8, ZDHHC18, C9orf43, PSD, RP1L1, IMMT, CIT, KRT18, CFAP96, ZNF141, QSER1, BNIP5, KIF20B, RHOF, OR2V1, FBP2, TDG, ALDH3B1, ARID3A, DNAJB13, MIMS1, HRC, EXOC6, FOXI3, NECTIN3, PIGS, SCAMP1, COX6B1, MAPK8IP1, COL2A1, FNTA, SPDYE6, SEC24C, SDK1, SETD1B, FAM227B, SUCO, PSG8, SHCBP1, MYCBP2, AGBL3, MIER2, TNRC18, MYH11, MUC17, TRAK2, CASP14, TRMU, DRD5, LRBA, LRP2, NID1, YDJC, TAS2R46, DYRK1B, FAP, WDR33, MUC16, SCARB2, ELL, KIF13A, NPIPA8, MINDY4, IGFN1, SLC2A9, EXOC4, SERTAD4, NBPF15, NPIPA3, LGALSL, TAS2R43, BCAM, ZNF514, FCRLB, ZZZ3, IL36R, DCAF17, PHLPP2, FREM1, ULK4, HERC2, PARP9, ZNF33B, MOB1A, CYP4F8, FGF11, ARHGEF25, CADM1, RAB25, LAMA2, SPATA31G1, PLIN4, ZNF431, SYT4, EVC, TMEM158, WASHC3, ZNF282, WNK4, ATP1A3, ABCA12, S100A2, TOP1MT, AGAP4, ACAD11, BCR, UBE4B, RSU1, ZNF598, SSH1, SLC15A3, KRT14, QRICH2, INTS4, ZNF195, ATP6V0A4, ZNF780A, SHROOM4, PSD3, TTC7B, CGB8, MBD3L3, POTEM, AGBL1, MYH15, GLIS3, CLCNKA, KLC3, CHD2, PRSS3, KRTAP5-2, AGBL2, MOSPD2, EIF3F, OR2T8, GSAP, LMBR1L, ANAPC4, ZNF768, DHX58, KIF13B, NPAS4, SLC39A4, TARBP1, PLIN5, AVP, UGT2B7, RPUSD4, MRO, CELF3, BEST1, MRPS5, RGL4, ETFA, RALY, SLC25A33, ZNF319, PCDHB3, PSMB6, MTFR1L, DNAJC6, HSD17B2, POLQ, ZNF687, RIMKLA, SLC25A5, TIMM13, KRT20, PGAP6, ATXN7L1, FKBP10, ZNF518A, LRRC30, NBPF14, LRRC66, PTCH1, CD74, TEKT4, MAGEF1, PDGFRL, GFAP, CEP135, PSG5, ESCO1, NPIPB3, CSN1S1, KCNH6, OR52K2, NEK9, DMXL2, CSPG4, EXTL1, FADS1, GCDH, ANKS1A, EOLA2, SMAD5, DLAT, GPLD1, ZNF562, NUP214, ADAM7, DDX11, CPED1, HTT, ATP10B, KCTD20, NBEAL2, APOBEC3F, SYNE2, ZNF727, CELA1, DES, DPYS, MUC20, ZNF479, NDUFS1, ZNF717, ASCC3, RTCA, ISCU, VAT1, COCH, PPIP5K2, CFAP100, ANKRD24, PRAMEF1, ERVW-1, IFT88, PSPC1, THRA, TRPC3, ADGRF4, SLC9B1, SCIMP, GOLGA8R, CD2BP2, PIK3C2B, SH3YL1, A2M, TAS2R30, RHBDD2, HRNR, GOLGA8O, TLR1, LRIF1, ATG9A, TTC28, MBL2, PKHD1, COL4A5, ULK2, COG1, ZNF714, PATZ1, TTLL5, NR6A1, CEP78, PIKFYVE, MAP1A, ZFAND4, ENPP7, TAB1, GMPPA, PSMD5, ABCA10, CD101, USP17L18, OLIG1, RHBDF1, C6orf163, PPP2R3A, CD226, CENPF, SEC31A, CYP4A11, ZNF211, EEF1D, C2CD3, LRP5, PKD1, CLMB, HSF5, PPP1R9B, CACNA1A, OR7E24, URI1, CDH3, EFCAB6, PHKG1, CYSLTR2, NDUFB10, NACA2, KRTAP20-1, CCM2L, HFE, TFG, FMNL3, DCHS2, SPTLC1, KCNN4, OR13C5, ZFPM1, MUC5B, KIR2DL3, ANXA11, SF3A2, WHAMM, SGSM2, MUC2, UCN, HNRNPC, UGGT1, NLRP3, BCL10, SLC25A1, ARSD, ZNF519, VPS13D, CCDC137, SPTBN5, NUDT19, TMT1B, ANKLE2, ZNF778, ZFP91, SF3B3, VPS13C, KRTAP5-10, SLC7A9, RWDD4, FBXW7, MADCAM1, WNK1, NIT2, ARNT, CNGA4, TM4SF19, PCNX3, ANKRD36C, TJP1, OVGP1, CCDC88C, RNF145, AZGP1, ARID5B, TBC1D3C, ADAT3, PPP1R12B, TSKU, CKAP5, ASB15, HOXD11, PIGG, NSUN5, SLC9B2, SETX, LRRC32, CCDC178, HOMER2, SCML4, ITPR2, RUVBL2, GEMIN5, PODNL1, NPIPB6, SLC27A6, C1QTNF1, FARP2, PRAMEF4, OTOL1, STAP1, NBPF10, CNTNAP2, AGTRAP, FOXA3, PCCB, DNAJB8, MAFA, SERPINA1, FCRL6, C6orf89, ULK1, NCOA6, FRYL, COL24A1, OR1I1, B3GNT8, MAML3, NCAPD2, TEAD4, MUC3A, NRAP, SH2D3A, KLHL40, CTH, NUP88, OR2T29, FIGLA, C20orf203, CACNA2D1, AHNAK2, CFAP161, TIGD1, C4orf50, CHKB, LIMD1, HPR
Column: 12881_2020_1087_MOESM1_ESM.xlsx-HL3-HGNC_SYMBOL
Caption: was applied in the selected patients. The average depth of the target region was **1**  Additional file 1

Genes (692): LUZP1, ADAMTS1, MAML3, STMN1, ZSCAN18, FOXD4L1, NBPF1, KRT20, MOCS3, WTAP, ARHGEF12, DCHS1, C4orf51, CYP2A7, SCN1A, HPR, OR56A5, COG1, PKP2, LAPTM5, PRRC2B, SPEN, RRBP1, ABO, ASB5, MAGEF1, FCRL5, GIPR, ADNP2, SYNJ1, CACTIN, SYTL2, NAV3, KRT18, KIT, NEK5, ASCC3, ZNF518A, OR5M10, HACL1, TRAK2, HLA-DRB1, PLD1, TMC7, ATAD2, CHRD, WDR81, CDK11A, GOLGA8M, XAB2, ZNF703, ZFAND4, RCOR1, WDR55, MTCH2, SLC28A1, RFX5, SKIC3, ARHGEF15, ABHD17A, RNF167, DSPP, SHANK3, COX10, MAVS, THUMPD3, BOD1, CCDC150, PCDHB8, TBC1D5, TSPAN19, EMILIN3, TANC2, CHFR, SKA3, LOC102724197, DENND5A, TELO2, KCNJ9, AGAP6, PIK3R4, TMOD4, GOLGA6L4, TAOK3, ANKRD17, PTPRB, SLC7A2, THBS2, KRT34, MICAL1, SELP, RABL2B, CUL7, C1QTNF12, TRAPPC11, C4orf50, TMEM87A, PRSS1, KLK15, SNX19, SLAIN1, RBM5, PLA2G4E, SELENOO, CFAP144, GSAP, NMS, SYNE2, CES3, BARX1, WDFY4, IGSF10, SPTBN5, TAOK2, ABI3BP, FOXD4, ZNF705B, WDHD1, RYR1, PODNL1, USP17L10, NT5E, PALM, MAP3K4, AOAH, SEC63, CD207, FAT2, MRE11, RALGAPA2, EXOC1, TRMT5, KRTAP1-3, CCDC93, MTO1, ZDHHC19, HERC1, TBX20, GGH, SLC25A5, RNF114, NOMO1, HIVEP2, ZKSCAN4, BABAM2, PABIR1, USP17L17, LRIG1, LRFN2, SYNM, POLN, ASB8, ADAMTS6, BEND3, SBK3, ZNF707, VCX3A, ERBB2, LMTK3, ZNF717, SHROOM4, PEX1, GLI1, PRDM15, CPN1, RGS8, MAP3K14, BCAN, ATL1, ACACB, PKHD1, RTN4RL2, TBC1D3B, C19orf25, NPIPB9, SNAP91, HS2ST1, SUGCT, CDC20, KRTAP5-7, GOLGB1, SDK1, BMP1, DOP1A, TAS2R31, GXYLT1, KRABD5, CNN2, METTL15, DPPA4, LIPC, GRAMD2B, CDR2L, CNKSR2, COL16A1, PRX, ABCA5, NCOA5, TMX3, PCSK5, NPRL3, KBTBD13, EVI5, AQP7, C20orf203, TGM4, DLL3, PNMA8B, PLXNA2, SMAD5, EID3, NAV1, ANO8, RALY, IFNA6, DCP1B, PREX1, CACNA1G, NECTIN1, HMCN1, PRB3, SLC22A25, KIF13A, HYAL4, SLC25A45, CPSF1, WDR33, MYO5B, USH2A, LMO2, TMEM209, CFAP43, LNP1, SPECC1, ANKRD13C, ROBO2, TRIM49, KCTD20, LAMA2, KRT9, MAFA, UBAP2, SOX30, KCNK15, GOLGA6L2, PDCD6, MUC6, TONSL, ANKRD36C, PDZD2, ADAM8, LRP1B, UBR5, KRTAP5-2, SLC7A4, BCR, PPP1R9B, ARSD, CLSTN2, PNN, LRCOL1, CLCN2, ATP5MC3, JAK1, TMEM184A, ASPM, TMIE, HOOK1, TTC21A, SEMA6C, POM121C, NISCH, CHCHD5, NOP9, BTN1A1, NPIPB4, MUC19, WHAMM, SLC9B1, CITED4, TMCC1, DRC12, BCLAF1, CLEC14A, ANKRD36B, H1-6, TPSB2, TTLL3, AGBL2, RWDD4, UVSSA, TPSAB1, PCDHA4, OR7E24, SLFN5, SLFN13, PTPN5, TCHHL1, RBMX, LIMS1, OR4B1, POLR1G, ENTREP1, MARCHF9, CEP290, GLIS2, OR8U1, MB, GP6, SORD, LRRC49, GAREM2, TBC1D24, PCNT, PLIN4, RBAK, HS3ST6, GPR143, PABPC1, POLE, CDKN1B, RPL19, BRF1, FMN2, NBL1, TAF4, ZNF583, ZNF395, AKAP11, RHBG, SRRM4, WNK2, CBY2, KRTAP9-4, ZNF540, PAWR, PRSS3, TAS2R46, SCN5A, CCDC63, MEI1, ALDH3B1, SMCHD1, GUF1, FCRL2, ZMAT1, CDK17, RASGEF1C, GPR61, KRT8, SETX, CSMD1, IRF3, AADACL2, PRRC2C, ALDH8A1, SCML4, AGAP3, HAO2, FBXW7, SLC67A2, C2orf76, PLEC, GAS2L2, CCDC40, DTL, CFAP251, ZAP70, MCC, LAMC2, AKR1B10, CBS, MFHAS1, KLB, SLC3A2, DHX30, CACNA2D1, KLHL35, GEMIN5, SMTNL1, SNRNP200, SIGLEC1, SPATA31D1, ANKLE2, ZNF414, RAD51B, SLC35A5, JAK2, SMIM21, ZNF880, SLC13A3, PPIP5K2, SRRT, MCF2L, RGL4, MAP3K1, FN1, ANKRD36, APOC3, CACNA1H, WDSUB1, SACS, LIPT2, SERINC2, CLPTM1, WNK1, HACE1, LAMB4, CCNI2, SLC1A6, USP17L8, CST5, TMT1B, KDM1B, S1PR4, TPTE, CD276, IRAK1BP1, TAS2R30, PIK3CB, BOD1L1, ADGRA1, MUC12, PARP8, CTBP2, OC90, EVPL, KCNA10, PJVK, CNTNAP2, MUC5B, LENG9, NBPF20, OVGP1, OTUD5, MBD3, VWF, AHNAK2, PRB1, DGKK, SLC17A2, SATB1, MUC3A, CCDC88C, DCHS2, IGFBP7, ITGB4, PYDC2, KIF6, TJP1, PLEKHN1, MUC16, YIF1A, DKK3, ZNF17, BPI, ELMO1, KCNIP2, MMRN2, FYCO1, RCOR2, ZDHHC8, HYAL2, SHARPIN, KLHL5, NEK3, STAM, PRTG, ZAN, TRPV1, GBGT1, TCL1A, ZNF518B, PALLD, RBM14-RBM4, ADGRL1, CYSTM1, KRTAP5-10, HSPG2, RNF145, TRIM68, NPIPB5, COL17A1, PRUNE2, PRAMEF1, DCP1A, NBPF10, ZFYVE16, ARL13B, P4HA3, WNT9A, ALG1L2, ZNF211, TUBA1A, URI1, IRF4, TUT4, RAD17, RPS27L, ESYT3, TVP23C-CDRT4, NFE2L2, PCDHB13, NKD2, NCOA6, RAD51AP2, WDR72, PABPC3, COL19A1, ENAH, PSTPIP1, HPS5, ACCSL, CUL9, ZNF547, PPP1R13B, MUC4, MANSC4, TXLNA, ITFG2, ESPNL, GSE1, CCNC, SPOCK2, OR2T29, OR4C15, CALCOCO1, SYT3, HHATL, ZUP1, IFNAR1, LIMD1, DST, PRAMEF10, HRNR, ABCA13, GORASP1, FOXS1, LRRC75B, EYS, SMOX, PSD3, ERBB3, C2CD3, AGAP4, C6orf118, VPS13D, ASPRV1, RNF111, RNF149, RPL7, REL, POM121, LYST, CXCL1, PCDHGA10, ARHGEF1, MYO9B, FAT1, GOLGA8O, PDCD11, TRHDE, CELSR3, PCDHGA11, POLR2J3, ANKRD34B, KIF4B, COL24A1, UTP3, TCHH, VSTM1, FAM47C, CCDC180, RLIM, ALMS1, HDGFL3, CALHM6, CNTNAP3B, ZNF594, C6, PKD1L2, GYPC, RTN4IP1, ADCY6, DBN1, KRTAP9-7, NPIPB6, E2F5, BPIFA3, TMEM225, NBPF15, OR2T35, PLA2G4F, FRMPD2, OR10AD1, SHCBP1, MATK, PLXNB2, BRD4, EOLA2, TRIOBP, ANP32B, CRELD2, TNRC6C, PREPL, NPHP4, CYP7B1, RRP36, ARID5A, CTSH, LRRC8E, LIAT1, TUBB4A, ITPRIPL1, MSL1, BOLL, MTUS1, KRT83, NUCB1, AIPL1, WDR91, USPL1, DNA2, CDK13, DNHD1, SCIMP, PIDD1, HNF1A, CCNE2, HCRT, ARHGEF5, OR10H4, OR10P1, KRCC1, PLEKHA5, PPP2R2B, SIVA1, TIE1, DSC1, ARNT, KRTAP9-6, IRAK2, FANCA, STAG1, ADGRV1, ANKS1A, SCAF1, TAS2R43, SLC10A2, PARD3, SPG11, IFNA5, KLHL40, JAM3, DTNBP1, SEMA6B, SLC35F6, BTNL9, FBN3, BRMS1L, SCAMP1, VAT1L, CYP4F8, MCM3, DNAJC14, NFS1, ARL10, CCDC30, CFTR, MZF1, ZNF768, VWA5B2, KRTAP4-11, LMF1, UBQLNL, PRKCD, OR8U3, PPWD1, KIR2DL3, ZNF285, MPRIP, KRT1, NOL12, SMC4, ATP2B1, NIT2, NIBAN3, CPAP, LONP1, HOXD8, OBSCN, OGA
Column: 12881_2020_1087_MOESM1_ESM.xlsx-HL4-HGNC_SYMBOL
Caption: was applied in the selected patients. The average depth of the target region was **1**  Additional file 1

Genes (777): TGFB1, MPG, TBC1D3F, PCDHB12, PRKAR1B, TAS2R46, RANBP2, NBEAL2, MB, IL17RE, FAM216A, TAF8, PUS10, SHARPIN, PER1, PACRGL, UCN2, GTF3C5, THAP12, ZNF880, KLRK1, ELL, GPR52, NIT2, SULT2B1, AHNAK2, TTC9C, CFAP47, VPS8, CNN2, NPIPB11, DDX28, ENTREP2, PRR5L, PRIM2, GOLGA4, LMAN1L, GLYAT, NBPF14, ABCA13, PARP4, NEB, SOHLH1, GOLGA8M, SELENOS, CEACAM4, KIF5B, CTBP2, OR5L1, MUC4, ANKRD33B, VPS13D, BBS10, CUBN, CPAP, SLC17A4, NOL8, NPIPB3, MUC5B, NPAT, OMP, MAPK8IP2, ALG13, RIGI, NBPF15, TRPM5, PNPT1, TBC1D30, HPCA, LIMD1, KCTD11, TTC21B, CCL16, R3HDML, STAT4, ADGRL2, ASPM, CGB1, DNAH7, SYNM, SPATA31A1, ANKAR, ORAI2, ACSM5, SUN2, BTN3A2, SLC4A11, SPNS3, TBC1D2B, NR6A1, STPG3, CLCN3, MCPH1, CDK17, CHCHD5, ICAM3, ANKRD36, LYG1, CDK11A, VRK1, VEPH1, SLAIN1, MYH7, IMMT, CCDC178, OGA, LRCOL1, NUP205, SEZ6L, SIMC1, IFT172, NBEAL1, DSC2, AAAS, INTS4, PLPP5, BOD1L1, UTP3, SLX9, ATP6V1H, ZNF519, SH2D7, SCARF1, COL24A1, FOXE1, DNAH8, KRABD3, SEPTIN1, DAB1, HLA-B, FCRLB, ZNF598, PF4, DMBT1, PTGFRN, EPSTI1, C1orf159, LRRK1, PTPN23, ROBO3, FOXI3, PCM1, LILRB5, INO80C, NAE1, KRTAP9-4, PMS1, GSAP, STAG1, TOB1, LAMA2, SNTG1, TGM3, MORC1, PSMD14, CASQ1, CNTNAP3B, RIPK3, FANCA, SLAMF1, PKHD1L1, PRAMEF5, ZNF408, OVGP1, CGNL1, ESCO2, HNRNPC, MINAR1, SFI1, USP6NL, PDE4DIP, IQSEC3, COBL, GOLGA6L10, SMAD5, CHML, IMPG2, BCLAF1, MYCBP2, DLAT, SLC46A1, TPSG1, PHRF1, SRGAP2, TCHH, POTEM, PPP1R9B, UTRN, CDK5RAP2, CFAP251, PRKCSH, PRSS1, PLCH2, EPCIP, IRF2BP1, HNF1A, MED25, ABCA5, AK2, HNRNPCL2, MTIF2, TBK1, MRS2, GASK1A, GLI2, SIDT2, RNF222, SLC12A2, OR2T35, ZNF404, ADAM15, MRE11, NADSYN1, C4orf50, NR1I3, RALY, SLC23A1, NOD1, ZNF518A, SEMA3A, PSEN2, AP3S1, WASHC1, ZNF195, KRT6C, ARHGEF5, BCR, ESCO1, EPDR1, NUDT17, OBSCN, IQSEC1, ZFHX3, CFAP54, DOP1B, DCHS2, YEATS2, CCDC93, KRTAP10-7, SLC7A4, LRRC66, SMG7, MED12L, DHTKD1, PTMA, CTNNA1, SAC3D1, NOTCH3, MUC6, SLC38A6, SMC4, STIMATE, DNAH3, OTOF, EVI5, DYNC1H1, NCAPH2, ALPP, TMPRSS3, ITGAX, MYO10, MADCAM1, PHC3, KLRD1, C2orf76, TRAPPC8, EPO, SCCPDH, OR51D1, AQP7, CHRAC1, IFNA14, CD79A, SYNE2, EFCAB13, TP53BP1, SLC4A9, PKD1, CACNA2D1, CASC3, EOLA2, TLR9, TRPT1, COL12A1, DDX52, CREB3L3, MMAB, APPL2, COLEC12, CRYBA4, FUBP1, ERCC4, PC, NBPF10, AUH, NETO1, AREL1, CD207, PLIN4, CLCN2, ALOX5, CEP120, SAMD15, TAS2R30, DOCK11, DEDD2, SVIL, PDZD4, NBPF12, TRAK2, TENT4A, CLASRP, DAAM2, NFKBIB, SPARCL1, IVL, UBR5, ZNF528, RP1L1, ZNF451, FBXW7, CACNA1E, ZNF790, NACA2, SPMAP2, PABPC1, SIPA1L1, SAMD1, AGAP4, PDZD7, MPDZ, ETV7, GAS2L3, KIF7, DSPP, CELA3B, ANO2, RPL19, WNK1, SATB1, PUM3, PRUNE2, CAGE1, ATXN7L1, CPT1A, ANKRD36C, DNAH2, CDCP2, ITGB2, TRIM66, CACNA1H, ZNF335, ANKRD36B, SERPINA3, ATP7A, PABPC3, NANOS1, MROH2A, PP2D1, VCX, ZNF808, DNA2, NBPF1, PHLPP2, MUC5AC, ACTN2, RIN2, IQCB1, SACK1E, SFT2D3, PI4KA, SLC6A6, NLRP14, ACKR3, NUDCD2, HR, CNGA3, TAF4, PGAP6, TLX2, SEC63, TPRX2, ST18, EHMT1, RBM5, H2BC26, WDR49, ABCA2, OLFML2A, CANT1, DGCR8, NCF2, DSC1, POM121, EXOSC5, ZMAT1, MAFA, MERTK, IRF3, ZNF563, RNFT2, FBXL6, MTAP, MTMR9, CNTNAP2, SDF4, SLC9D1, PRG4, INVS, HDGFL3, NRXN2, HS3ST6, LIFR, PRR12, ADAMTSL3, FAM186A, TRIT1, ASCC1, TMEM87A, TAS2R43, TLE6, CYP27C1, CYP4F8, WDR97, SKOR1, GOLGA6L2, SLC40A1, DNHD1, OR2B11, TMEM184A, TENM3, CEP290, MYH8, TSPAN17, FN1, PRB2, ECPAS, TMEM120B, SYT8, PMF1, HGSNAT, RWDD4, MPST, EXD3, ZNF479, MUC16, DHX9, OR1L4, FBXO38, TTC12, MMS22L, MYORG, ANP32B, OR2T8, PXDNL, ATG2B, SLC2A11, MYO9B, MUC3A, GZF1, TAS2R31, MRPL28, NCOA6, CWF19L2, AFF3, PSME4, PRDM2, FREM1, KLHL5, MUSK, ZNF141, FGGY, FSCN2, FBN3, NRDC, INPPL1, RIN3, KPTN, POLE, GSDMC, MDGA1, ELAPOR2, DTNBP1, POU3F3, GLIS1, WDR87, ARRDC2, PRKD1, KIF4B, RHBDF2, CENPK, ZNF550, DOCK9, CLCA4, PDIA4, RIOK1, IST1, RBM26, MYO1A, RBAK, TAAR6, DMRTA2, MRGPRG, CEP97, ZMYM6, RB1, ANKLE2, DGKI, DMXL2, RHOBTB1, ZIC5, PRSS3, POTEE, ENO3, USP17L18, CCDC150, ZNF763, SHANK3, RMDN2, SOX30, KRT20, ALMS1, COL6A3, MYH4, CRYBG2, AKAP1, RABGEF1, NRN1L, PRDM16, BRD8, RADIL, SUN1, MTCL1, TAOK3, PPP4R3A, LCN9, EXOC3L2, ABCC3, SEC24C, OR10T2, SFXN1, PRB3, GNL2, ARSD, IGFBP4, TRPC3, MED15, MIA2, NCAM1, SCML4, RNF145, ANKRD34A, PITRM1, HIRA, DGKK, SH3D19, FBLN7, GRIN2A, HTT, FHOD3, SBK3, NEK6, RET, ATG12, GABRA4, MPRIP, PDZD2, ZNF74, TPD52L3, F13A1, CIMAP1B, RAMP2, CEP170B, TSKS, HSPG2, PUS7L, AGBL3, APPL1, OR5AU1, NKX2-3, NACC2, ADD1, ESR2, ENPP3, TMEM247, APOB, TRAPPC10, HSPB8, PLA2G4F, PIGW, AGAP3, PCED1A, FHL3, ASCC3, MPL, PCSK5, CP, SSBP4, TARS3, ALDH6A1, PPIP5K2, SPG7, NRAP, MBIP, COL8A1, DYNLT5, KPNA7, CDK12, DNPEP, FJX1, IRS4, ZNF608, NPEPL1, SIRPB1, GDF3, MBD3L1, MAP3K14, KRT18, SLC25A5, GAA, HECTD4, COL5A1, DNAJC1, BRDT, OR2T29, SLC35G1, OR8U1, NUTM2D, NRG3, CELA3A, PGS1, ZBTB49, PIWIL4, ARHGEF17, NCAM2, CLPTM1, EPHA1, TTC28, PRF1, FRYL, SUOX, KBTBD4, WIPF1, PBRM1, SLC9B1, COL4A5, TEK, TSC2, GNB2, DPH7, PDE9A, SUGP1, ST13, HGS, CSTPP1, CACNA1G, IARS2, SPATA31A7, ERCC8, RBMX, SREBF1, EML2, PIK3C2B, TDRD7, CCDC30, NOTCH2, TRIO, SI, CPLANE1, ADCY4, FRMD1, WARS1, TUBA3D, HNRNPM, MPDU1, PRKDC, PPP2R2B, KIR2DL3, NAALAD2, RFWD3, MAB21L4, ARHGAP23, CFAP161, CDK2, NWD1, CERCAM, WASHC4, SASS6, ADORA3, TTN, ABCG5, SNX22, H2AC4, FTH1, ZNF432, PRB1, LOC102724197, FZD8, PTX3, ADARB1, HLA-DRB1, TMEM132A, GRM7, FLT3, SLC39A3, COTL1, SLC67A2, UCP3, PRAMEF1, IRF2BP2, PKHD1, MRPS2, KRTAP5-2, CDKL1, PCDHB8, CCM2L, NTMT2, ACO2, LRTM3, GBA1, FAN1, LOC102724971, AKR1B15, KAT6B, GOLGA6L6, VPS35, TPK1, FNDC3A, GJD4, SCAMP1, OS9, LRP11, IHH, LRRC69, APOL6, PYGL, ABRA, RNF20, CDKL4, ZAN, SLC12A5, SDK1, MUC12, PLPP1, IGFN1, ARID5B, ABCB11, DEAF1, ZNF181, PDE6A, TNRC18, ABCA12, MSRA, DIP2C, DIPK1B, NPIPB4, HPR, SIK1, UCMA, CLHC1, KRTAP5-7, SRCAP, HIVEP2, ZNF846, GOLGA8R, LGALS9, EYS, TRAPPC13, RAP1GAP2, ADGRD2, HNRNPCL1, ABHD14A, GPR161, ABLIM1, FILIP1L, ANXA7, MAGEF1
Column: 12881_2020_1087_MOESM1_ESM.xlsx-HL5-HGNC_SYMBOL
Caption: was applied in the selected patients. The average depth of the target region was **1**  Additional file 1

Paper: PMC7368710
